Gene lists read by software from the paper's tables and supplementary files (Rummagene). Names were converted to human gene symbols, whatever the organism studied; row order is not kept.

Genes (11): LAD1 PLEC FSCN1 VIM DLG1 ACTG1 LIMA1 ACTBL2 ACTA1 ACTB POTEE
Column: 41419_2026_9010_MOESM2_ESM.pdf-2-Gene_names

Genes (11): CAD SFXN1 DDOST ARF3 ITIH2 MGST1 DSG2 CLTC NTPCR RPL28 MAP4
Column: 41419_2026_9010_MOESM2_ESM.pdf-2-Gene_names_1

Genes (21): TUBA1B PALS1 HSPA9 FLNB PALS2 TUBB6 ACTN4 SFPQ LIN7C DSP SACK1H PKP2 MPRIP FLNA CASK GLB1 TUBB4B PKP3 SPTAN1 EEF1A1 SVIL
Column: 41419_2026_9010_MOESM2_ESM.pdf-3-TUBB

Genes (21): MT-CO2 ABLIM3 RPS23 NUCLEOLIN ILF3 SERPINC1 HNRNPCL1 RPL13A APOB HSPD1 RPLP0 RPN1 ELAVL1 RPS15A ILF2 RPS14 PPP1CA RPS8 PKP4 RPL10L RPS11
Column: 41419_2026_9010_MOESM2_ESM.pdf-3-RPL22

Genes (21): LCP1 HNRNPA1 MYH9 CAPZA1 GAN GRN ANXA2 ATP5F1A RPS3 MYO1C ALDH1A3 DBN1 CALM1 SPTBN1 CORO1C SLC25A5 MYO1B EFHD2 RBM14 HNRNPM ACTN1
Column: 41419_2026_9010_MOESM2_ESM.pdf-4-HSPA8

Genes (21): CRYBG1 RPS27L SLC7A5 ATP5MF PFKP SLC25A13 RPLP1 RPL31 PSMD3 DLST UQCRC2 MYL6 KIAA1671 YWHAZ CSNK1D RPL27A PATJ RPLP2 RPS25 RPL35A RPL8
Column: 41419_2026_9010_MOESM2_ESM.pdf-4-ATP5PD

Genes (21): HNRNPH1 C3 PPP1R18 TRIM29 C4A CORO2A HSPB1 SLC25A3 HNRNPU H4C16 ATP5F1B ATP5PO CSNK1A1 MPP7 CAPZB PYGB MYO1D CAPZA2 SACK1B ALB TRIM27
Column: 41419_2026_9010_MOESM2_ESM.pdf-5-ITGB4

Genes (21): AP3B1 MYO3B RPL27 DHCR7 NUDT21 RPL38 MLF2 CNTNAP4 MATR3 ITIH1 RPL4 RPL12 RPL23 RALGAPA2 LRRC59 PGAM5 DLG4 LAMA3 PPP1R12A CANX CALD1
Column: 41419_2026_9010_MOESM2_ESM.pdf-5-RPL29

Genes (21): NPM1 YBX1 RPS10 MISP ARF4 DDX5 YAP1 DDX3X HNRNPF ATAD3A RPS13 RPS18 PCM1 SLC3A2 MYO5A RPS5 ATAD3B SLC25A6 LAMB3 JUP WWTR1
Column: 41419_2026_9010_MOESM2_ESM.pdf-6-RPL13

Genes (20): IMMT DPM1 HNRNPA0 HSD17B12 POLDIP3 LDHC SLC16A3 TMED10 SEC61A1 NDUFA13 ATP5MG VDAC1 SNTB2 OCIAD2 ITIH4 KHDRBS1 S100A14 TWF1 RPL6 RPL17
Column: 41419_2026_9010_MOESM2_ESM.pdf-6-SNRPB

Genes (20): RCN2 ATP5F1C HSPA5 HNRNPA2B1 NONO RPS20 OAT RPL23A CTSA FUS PTBP1 PLS3 SERPIND1 PSMC5 TPM3 DDX17 HSP90AB1 RPS16 LATS1 IQGAP1
Column: 41419_2026_9010_MOESM2_ESM.pdf-7-RPS7

Genes (21): RPS26 PTPN14 PGD FANCI KIAA1217 RRBP1 PSPC1 DYNLL2 ABCA13 NDUFA10 KBTBD3 RPS6 PPP2CB XPNPEP3 TGFBI LCMT1 THOC7 NDUFS8 PHB1 H2BC21 GNA12
Column: 41419_2026_9010_MOESM2_ESM.pdf-7-CAV1

Genes (21): F2 MYO5B HNRNPK H2AC20 APOA1 TMEM33 TMOD3 ARHGEF2 UBA52 PABPC1 TUBA4B A2M MRPL14 LDHA DERPC EWSR1 AGK RPS19 SQOR LATS2 LGALS3BP
Column: 41419_2026_9010_MOESM2_ESM.pdf-8-RPS2

Genes (20): MAP1LC3B RPS17 CPSF7 RPS29 HNRNPD NDUFS7 MDH2 LAMC2 HRNR PLEKHA6 MAPK7 TIMM50 CHRAC1 LBP SLC25A12 AGPAT1 CORO1B ART4 RPL19 RPL22L1
Column: 41419_2026_9010_MOESM2_ESM.pdf-8-DNAJC11

Genes (6): COL17A1 RPL37A TRAP1 GAPDH MPDZ LMNA
Column: 41419_2026_9010_MOESM2_ESM.pdf-9-IGHG1

Paper: PMC13743759
